Paper: PMC13533875
Source: Rummagene, which extracts columns of genes from supplementary tables. Genes are given as human symbols even where the study used another organism, and not in the table's order.

Column: CGE-110-438-s001.docx-2-Gene
Genes (13): SPOUT1 LRRC8A ENDOG TBC1D13 KYAT1 SET ZER1 PKN3 ZDHHC12 NUP188 DYNC2I2 PHYHD1 DOLK
